Paper: PMC7809188
Gene lists read by software from the paper's tables and supplementary files (Rummagene). Names were converted to human gene symbols, whatever the organism studied; row order is not kept.

Column: mmc1.doc-0-Gene_Name
Caption: Multimedia component 1
Genes (9): TERT GAR1 NHP2 TERF1 DKC1 TINF2 NOP10 TERF2 POT1
